Paper: PMC7705019 (part 2 of 2)
Gene lists read by software from the paper's tables and supplementary files (Rummagene). Names were converted to human gene symbols, whatever the organism studied; row order is not kept.

Column: 41467_2020_19949_MOESM12_ESM.xlsx-Supplementary_Data_9-Unnamed_51
Caption: ≥ 1, or = 2, respectively. Significantly recurrent focal CNV regions (Supplementary Data 8, **9**)  Supplementary Data 9
Genes (195): ANO9, AP2A2, APBB1, ARFIP2, ART1, ART5, ASCL2, B4GALNT4, BET1L, BRSK2, C11orf21, C11orf42, CARS1, CAVIN3, CCKBR, CD151, CD81, CDHR5, CDKN1C, CEND1, CHID1, CHRNA10, CIMAP1A, CNGA4, CRACR2B, CTSD, CYB5R2, DCHS1, DEAF1, DNHD1, DRD4, DUSP8, EPS8L2, FHIP1B, GATD1, HBB, HBD, HBE1, HBG1, HBG2, HPX, HRAS, IFITM1, IFITM10, IFITM2, IFITM3, IFITM5, IGF2, ILK, INS, INS-IGF2, IRF7, KCNQ1, KRTAP5-1, KRTAP5-2, KRTAP5-3, KRTAP5-4, KRTAP5-5, KRTAP5-6, LMNTD2, LRRC56, LSP1, MMP26, MOB2, MRGPRE, MRGPRG, MRPL17, MRPL23, MUC2, MUC5B, MUC6, NAP1L4, NLRP14, NLRP6, NUP98, OLFML1, OR10A2, OR10A4, OR10A5, OR2AG1, OR2AG2, OR2D2, OR2D3, OR51A2, OR51A4, OR51A7, OR51B2, OR51B4, OR51B5, OR51B6, OR51D1, OR51E1, OR51E2, OR51F1, OR51F2, OR51G1, OR51G2, OR51I1, OR51I2, OR51L1, OR51M1, OR51Q1, OR51S1, OR51T1, OR51V1, OR52A1, OR52A5, OR52B2, OR52B4, OR52B6, OR52D1, OR52E2, OR52E4, OR52E6, OR52E8, OR52H1, OR52I1, OR52I2, OR52J3, OR52K1, OR52K2, OR52L1, OR52M1, OR52N1, OR52N2, OR52N4, OR52N5, OR52R1, OR52W1, OR56A1, OR56A3, OR56A4, OR56A5, OR56B1, OR56B4, OR5P2, OR5P3, OR6A2, OSBPL5, OVCH2, PGAP2, PGGHG, PHLDA2, PHRF1, PIDD1, PKP3, PNPLA2, POLR2L, PPFIBP2, PSMD13, PTDSS2, RASSF7, RBMXL2, RHOG, RIC8A, RNH1, RPLP2, RRM1, RRP8, SCGB1C1, SCT, SIGIRR, SIRT3, SLC25A22, SLC67A1, SMPD1, STIM1, SYT8, SYT9, TAF10, TALDO1, TH, TIMM10B, TMEM80, TNNI2, TNNT3, TOLLIP, TPP1, TRIM21, TRIM22, TRIM3, TRIM34, TRIM5, TRIM6, TRIM6-TRIM34, TRIM68, TRPM5, TSPAN32, TSPAN4, TSSC4, UBQLN3, UBQLNL, ZNF195, ZNF214, ZNF215

Column: 41467_2020_19949_MOESM12_ESM.xlsx-Supplementary_Data_9-Unnamed_52
Caption: ≥ 1, or = 2, respectively. Significantly recurrent focal CNV regions (Supplementary Data 8, **9**)  Supplementary Data 9
Genes (308): ABCC4, ABHD13, ADPRHL1, AKAP11, ALG11, ALG5, ALOX5AP, AMER2, ANKRD10, ARGLU1, ARHGEF7, ARL11, ATP11A, ATP12A, ATP4B, ATP7B, ATP8A2, B3GLCT, BIVM, BIVM-ERCC5, BORA, BRCA2, C1QTNF9, C1QTNF9B, CAB39L, CARS2, CBY2, CCDC122, CCDC169, CCDC169-SOHLH2, CCDC70, CCNA1, CDADC1, CDC16, CDK8, CDX2, CHAMP1, CKAP2, CLDN10, CLN5, CLYBL, CNMD, COG3, COG6, COL4A1, COL4A2, COMMD6, CPAP, CPB2, CRYL1, CSNK1A1L, CUL4A, CYSLTR2, DACH1, DAOA, DCLK1, DCT, DCUN1D2, DGKH, DHRS12, DIAPH3, DIS3, DLEU7, DNAJC15, DNAJC3, DOCK9, DZIP1, EBPL, EDNRB, EEF1AKMT1, EFNB2, ELF1, ENOX1, EPSTI1, ERCC5, ERICH6B, ESD, EXOSC8, F10, F7, FAM124A, FAM216B, FARP1, FBXL3, FGF14, FGF9, FLT1, FLT3, FNDC3A, FOXO1, FREM2, FRY, GAS6, GGACT, GJA3, GJB2, GJB6, GPALPP1, GPC5, GPC6, GPR12, GPR18, GPR180, GPR183, GRK1, GRTP1, GSX1, GTF2F2, GTF3A, HMGB1, HNRNPA1L2, HS6ST3, HSPH1, HTR2A, IFT88, IL17D, ING1, INTS6, IPO5, IRS2, ITGBL1, ITM2B, KATNAL1, KBTBD6, KBTBD7, KCNRG, KCTD12, KCTD4, KL, KLF12, KLF5, KLHL1, KPNA3, LACC1, LAMP1, LATS2, LCP1, LHFPL6, LIG4, LMO7, LNX2, LPAR6, LRCH1, LRTM3, MAB21L1, MBNL2, MCF2L, MED4, MEDAG, METTL21C, MICU2, MIPEP, MLNR, MPHOSPH8, MRPL57, MRPS31, MTIF3, MTMR6, MTRF1, MTUS2, MYCBP2, MYO16, MZT1, N4BP2L1, N4BP2L2, NAA16, NALCN, NALF1, NAXD, NBEA, NDFIP2, NEK3, NEK5, NHLRC3, NUDT15, NUFIP1, NUP58, OBI1, OLFM4, OXGR1, PABPC3, PAN3, PARP4, PCCA, PCDH17, PCDH20, PCDH8, PCDH9, PCID2, PDS5B, PDX1, PHF11, PIBF1, POGLUT2, POLR1D, POMP, POSTN, POU4F1, PROSER1, PROZ, PRR20A, PRR20B, PRR20C, PRR20D, PRR20E, PSPC1, RAB20, RAP2A, RASA3, RASL11A, RB1, RBM26, RCBTB1, RCBTB2, RFC3, RFXAP, RGCC, RNASEH2B, RNF113B, RNF17, RNF6, RPL21, RUBCNL, RXFP2, SACS, SAP18, SCEL, SERP2, SERPINE3, SERTM1, SETDB2, SGCG, SHISA2, SIAH3, SKA3, SLAIN1, SLC10A2, SLC15A1, SLC25A15, SLC25A30, SLC46A3, SLC7A1, SLC9D1, SLITRK1, SLITRK5, SLITRK6, SMAD9, SOHLH2, SOX1, SOX21, SPACA7, SPART, SPATA13, SPRY2, SPRYD7, STARD13, STK24, STOML3, SUCLA2, SUGT1, SUPT20H, TBC1D4, TDRD3, TEX26, TEX29, TEX30, TFDP1, TGDS, THSD1, TM9SF2, TMEM255B, TMEM272, TMTC4, TNFRSF19, TNFSF11, TNFSF13B, TPP2, TPT1, TPTE2, TRIM13, TRPC4, TSC22D1, TTL, TUBA3C, TUBGCP3, UBAC2, UBL3, UCHL3, UFM1, UGGT2, UPF3A, URAD, USP12, USPL1, UTP14C, VPS36, VWA8, WASF3, WBP4, WDFY2, XPO4, ZAR1L, ZC3H13, ZDHHC20, ZIC2, ZIC5, ZMYM2, ZMYM5

Column: 41467_2020_19949_MOESM12_ESM.xlsx-Supplementary_Data_9-Unnamed_53
Caption: ≥ 1, or = 2, respectively. Significantly recurrent focal CNV regions (Supplementary Data 8, **9**)  Supplementary Data 9
Genes (254): AANAT, ABCA10, ABCA5, ABCA6, ABCA8, ABCA9, ACE, ACOX1, ACTG1, AFMID, ALYREF, AMZ2, ANAPC11, APOH, ARHGDIA, ARL16, ARMC7, ARSG, ASPSCR1, ATP5PD, AXIN2, BAHCC1, BAIAP2, BIRC5, BPTF, BTBD17, C17orf58, C1QTNF1, CACNG1, CACNG4, CACNG5, CANT1, CARD14, CASKIN2, CBX2, CBX4, CBX8, CCDC137, CCDC40, CCDC47, CCDC57, CD300A, CD300C, CD300E, CD300LB, CD300LD, CD300LF, CD7, CD79B, CDC42EP4, CDK3, CDR2L, CEP112, CEP95, CHMP6, COG1, CPSF4L, CSH1, CSH2, CSHL1, CSNK1D, CYB561, CYBC1, CYGB, CYTH1, DCAF7, DCXR, DDX42, DDX5, DNAH17, DNAI2, DUS1L, EIF4A3, ENDOV, ENGASE, ENPP7, ERLN, ERN1, EVPL, EXOC7, FAAP100, FADS6, FAM20A, FASN, FBF1, FDXR, FN3K, FN3KRP, FOXJ1, FOXK2, FSCN2, FTSJ3, GAA, GALK1, GALR2, GCGR, GGA3, GH1, GH2, GNA13, GPR142, GPRC5C, GPS1, GRB2, GRIN2C, H3-3B, HELZ, HEXD, HGS, HID1, ICAM2, IL40, ITGB4, JMJD6, JPT1, KCNH6, KCNJ16, KCNJ2, KCTD2, KIF19, KPNA2, LGALS3BP, LIMD2, LLGL2, LMTK1, LRRC37A3, LRRC45, MAFG, MAP2K6, MAP3K3, MCRIP1, METRNL, METTL23, MFSD11, MGAT5B, MIF4GD, MILR1, MRPL12, MRPL38, MRPL58, MRPS7, MTNAP1, MXRA7, MYADML2, MYO15B, NARF, NAT9, NDUFAF8, NHERF1, NOL11, NOTUM, NPB, NPLOC4, NPTX1, NT5C, NUP85, OGFOD3, OTOP2, OTOP3, OXLD1, P4HB, PCYT2, PDE6G, PECAM1, PGS1, PITPNC1, POLG2, PPP1R27, PRCD, PRKAR1A, PRKCA, PRPSAP1, PRR29, PSMC5, PSMD12, PVALEF, PYCR1, QRICH2, QTGAL, RAB37, RAB40B, RAC3, RBFOX3, RECQL5, RFNG, RGS9, RHBDF2, RNF157, RNF213, RPL38, RPTOR, SAP30BP, SCN4A, SDK2, SEC14L1, SECTM1, SGSH, SIRT7, SLC16A3, SLC16A5, SLC16A6, SLC25A10, SLC25A19, SLC26A11, SLC38A10, SLC38A12, SLC39A11, SMARCD2, SMIM5, SMURF2, SOCS3, SOX9, SPHK1, SRP68, SRSF2, SSTR2, ST6GALNAC1, ST6GALNAC2, STRADA, SUMO2, SYNGR2, TACO1, TANC2, TBC1D16, TBCD, TEN1, TEPSIN, TEX19, TEX2, TIMP2, TK1, TMC6, TMC8, TMEM235, TMEM94, TNRC6C, TRIM47, TRIM65, TSEN54, TSPAN10, TTYH2, UBALD2, UBE2O, UNC13D, UNK, USH1G, USP36, UTS2R, VCF1, WBP2, WDR45B, WIPI1, ZACN, ZNF750

Column: 41467_2020_19949_MOESM12_ESM.xlsx-Supplementary_Data_9-Unnamed_54
Caption: ≥ 1, or = 2, respectively. Significantly recurrent focal CNV regions (Supplementary Data 8, **9**)  Supplementary Data 9
Genes (847): AASS, ABCA13, ABCB1, ABCB4, ABCB5, ABCB8, ABCF2, ABHD11, ACHE, ACTB, ACTL6B, ACTR3B, ACTR3C, ADAM22, ADAP1, ADCK2, ADCY1, ADCYAP1R1, AEBP1, AGAP3, AGBL3, AGFG2, AGK, AGMO, AGR2, AGR3, AHCYL2, AHR, AIMP2, AKAP9, AKR1B1, AKR1B10, AKR1B15, AKR1D1, ALKBH4, AMPH, AMZ1, ANKIB1, ANKMY2, ANKRD7, ANLN, AOAH, AP1S1, AP4M1, AP5Z1, AQP1, ARF5, ARHGEF35, ARHGEF5, ARL4A, ARMC10, ARPC1A, ARPC1B, ASB10, ASB15, ASB4, ASIC3, ASL, ASNS, ASZ1, ATG9B, ATP5MF, ATP5MF-PTCD1, ATP6V0A4, ATP6V0E2, ATP6V1F, ATXN7L1, AUTS2, AVL9, AZGP1, BAIAP2L1, BAZ1B, BBS9, BCAP29, BCL7B, BET1, BHLHA15, BLVRA, BMPER, BPGM, BRAF, BRAT1, BRI3, BUD23, BUD31, BZW2, C1GALT1, C7orf25, C7orf33, C7orf57, CACNA2D1, CADPS2, CALCR, CALD1, CALN1, CALU, CAMK2B, CAPZA2, CARD11, CASD1, CASP2, CASTOR2, CAV1, CAV2, CBLL1, CBX3, CCDC126, CCDC136, CCDC146, CCDC71L, CCL24, CCL26, CCM2, CCT6A, CCZ1, CCZ1B, CD36, CDC14C, CDCA7L, CDHR3, CDK13, CDK14, CDK5, CDK6, CEP41, CFAP69, CFTR, CHCHD2, CHCHD3, CHLSN, CHN2, CHPF2, CHRM2, CHST12, CLCN1, CLDN12, CLDN15, CLDN3, CLDN4, CLEC2L, CLEC5A, CLIP2, CNOT4, CNPY1, CNPY4, CNTNAP2, COA1, COBL, COG5, COL1A2, COL26A1, COL28A1, COPG2, COPS6, COX19, COXFA4, CPA1, CPA2, CPA4, CPA5, CPED1, CPSF4, CPVL, CRCP, CREB3L2, CREB5, CRHR2, CROT, CRPPA, CRYGN, CTAGE15, CTAGE4, CTAGE6, CTTNBP2, CUL1, CUX1, CYCS, CYP2W1, CYP3A4, CYP3A43, CYP3A5, CYP3A7, CYP3A7-CYP3A51P, CYP51A1, CYREN, CYTH3, DAGLB, DBF4, DBNL, DDC, DDX56, DENND11, DENND2A, DGKB, DGKI, DLD, DLX5, DLX6, DMTF1, DNAAF5, DNAH11, DNAJB6, DNAJB9, DNAJC2, DNAJC30, DOCK4, DPP6, DPY19L1, DTX2, DUS4L, DYNC1I1, DYNC2I1, EEPD1, EFCAB10, EGFR, EIF2AK1, EIF3B, EIF4H, ELAPOR2, ELFN1, ELMO1, ELN, EN2, EPDR1, EPHA1, EPHB4, EPHB6, EPO, ERV3-1, ESYT2, ETV1, EVX1, EXOC4, EZH2, FAM131B, FAM133B, FAM180A, FAM185A, FAM20C, FAM221A, FAM3C, FASTK, FASTKD4, FBXL13, FBXL18, FBXO24, FERD3L, FEZF1, FGL2, FIGNL1, FIS1, FKBP14, FKBP6, FKBP9, FLNC, FOXK1, FOXP2, FSCN1, FSCN3, FZD1, FZD9, GAL3ST4, GALNT11, GALNT17, GALNTL5, GARIN1A, GARIN1B, GATAD1, GBX1, GCC1, GCK, GET4, GGCT, GHRHR, GIGYF1, GIMAP1, GIMAP1-GIMAP5, GIMAP2, GIMAP4, GIMAP5, GIMAP6, GIMAP7, GIMAP8, GJC3, GLCCI1, GLI3, GNA12, GNAI1, GNAT3, GNB2, GNG11, GNGT1, GPC2, GPER1, GPNMB, GPR141, GPR146, GPR22, GPR37, GPR85, GRB10, GRID2IP, GRM3, GRM8, GSAP, GSDME, GSTK1, GTF2I, GTF2IRD1, GTF2IRD2, GTF2IRD2B, GTPBP10, GUSB, H2AZ2, HBP1, HDAC9, HECW1, HEPACAM2, HERPUD2, HGF, HIBADH, HILPDA, HIP1, HIPK2, HNRNPA2B1, HOXA1, HOXA10, HOXA11, HOXA13, HOXA2, HOXA3, HOXA4, HOXA5, HOXA6, HOXA7, HOXA9, HSPB1, HTR5A, HUS1, HYAL4, HYCC1, ICA1, IFRD1, IFT22, IFT56, IGF2BP3, IGFBP1, IGFBP3, IKZF1, IL6, IMMP2L, IMPDH1, ING3, INHBA, INMT, INSIG1, INTS1, INTS15, IQCE, IQUB, IRF5, ITGB8, ITPRID1, JAZF1, KBTBD2, KCND2, KCNH2, KCP, KCTD7, KDELR2, KDM7A, KEL, KIAA1549, KLF14, KLHDC10, KLHL7, KLRG2, KMT2C, KMT2E, KPNA7, KRABD3, KRIT1, LAMB1, LAMB4, LAMTOR4, LANCL2, LAT2, LEP, LFNG, LHFPL3, LIMK1, LMBR1, LMOD2, LMTK2, LOC728743, LRCH4, LRGUK, LRRC17, LRRC4, LRRC61, LRRC72, LRRD1, LRRN3, LRWD1, LSM5, LSMEM1, LUC7L2, MACC1, MAD1L1, MAFK, MAGI2, MALSU1, MATCAP2, MBLAC1, MCM7, MDFIC, MDH2, MEOX2, MEPCE, MEST, MET, METTL27, METTL2B, MGAM, MICALL2, MINDY4, MIOS, MKLN1, MKRN1, MLXIPL, MMD2, MNX1, MOGAT3, MOSPD3, MPLKIP, MRM2, MRPL32, MRPS17, MRPS24, MRPS33, MTERF1, MTPN, MTURN, MUC12, MUC17, MYL10, MYL7, MYO1G, NAA38, NACAD, NAMPT, NAPEPLD, NAT16, NCAPG2, NCF1, NDUFA5, NDUFB2, NEUROD6, NFE2L3, NIPSNAP2, NME8, NOBOX, NOD1, NOM1, NOS3, NPC1L1, NPSR1, NPTX2, NPVF, NPY, NRCAM, NRF1, NSUN5, NT5C3A, NUB1, NUDCD3, NUDT1, NUP205, NUP42, NXPH1, NYAP1, OCM, OCM2, OGDH, OPN1SW, OR2A1, OR2A12, OR2A14, OR2A2, OR2A25, OR2A42, OR2A5, OR2A7, OR2AE1, OR2F1, OR2F2, OR6B1, OR6V1, OR9A2, OR9A4, ORAI2, ORC5, OSBPL3, PAPOLB, PARP12, PAX4, PAXIP1, PCLO, PCOLCE, PDAP1, PDE1C, PDGFA, PDIA4, PDK4, PEG10, PEX1, PGAM2, PHF14, PHKG1, PHTF2, PIK3CG, PILRA, PILRB, PIP, PKD1L1, PLEKHA8, PLOD3, PLXNA4, PMPCB, PMS2, PNPLA8, PODXL, POLD2, POLM, POLR1F, POLR2J, POLR2J2, POLR2J3, POM121, POM121C, POM121L12, POMZP3, PON1, PON2, PON3, POP7, POR, POT1, POU6F2, PPIA, PPP1R17, PPP1R35, PPP1R3A, PPP1R9A, PRKAG2, PRKAR1B, PRKAR2B, PRKRIP1, PRPS1L1, PRR15, PRRT4, PRSS1, PRSS2, PRSS37, PRSS58, PSMA2, PSMC2, PSMG3, PSPH, PTCD1, PTN, PTPN12, PTPRN2, PTPRZ1, PURB, PUS7, PVRIG, RAB19, RABGEF1, RAC1, RADIL, RALA, RAMP3, RAPGEF5, RARRES2, RASA4, RBAK, RBAK-RBAKDN, RBM28, RBM33, RBM48, RCC1L, RELN, REPIN1, RFC2, RHBDD2, RHEB, RINT1, RNF133, RNF148, RNF216, RNF32, RP9, RPA3, RSBN1L, RSPH10B, RSPH10B2, RUNDC3B, SAMD9, SAMD9L, SAMTOR, SAP25, SBDS, SCIN, SCRN1, SDHAF3, SDK1, SEC61G, SEMA3A, SEMA3C, SEMA3D, SEMA3E, SERPINE1, SFRP4, SGCE, SH2B2, SHH, SKAP2, SLC12A9, SLC13A1, SLC13A4, SLC25A13, SLC25A40, SLC26A3, SLC26A4, SLC26A5, SLC29A4, SLC35B4, SLC37A3, SLC4A2, SMARCD3, SMO, SMURF1, SND1, SNX10, SNX13, SNX8, SOFU1, SOSTDC1, SP4, SP8, SPACDR, SPAM1, SPDYE1, SPDYE2, SPDYE2B, SPDYE3, SPDYE5, SPDYE6, SPDYE8, SPMIP4, SPMIP7, SRI, SRPK2, SRRM3, SRRT, SSBP1, SSC4D, SSMEM1, ST7, STAG3, STARD3NL, STEAP1, STEAP1B, STEAP2, STEAP4, STK17A, STK31, STMP1, STRA8, STRIP2, STX1A, STYXL1, SUGCT, SUMF2, SUN1, SUN3, SVOPL, SYPL1, TAC1, TAF6, TARP, TAS2R16, TAS2R3, TAS2R38, TAS2R39, TAS2R4, TAS2R40, TAS2R41, TAS2R5, TAS2R60, TAX1BP1, TBL2, TBX20, TBXAS1, TCAF1, TCAF2, TECPR1, TES, TEX47, TFEC, TFPI2, TFR2, THAP5, THSD7A, TMED4, TMEM106B, TMEM120A, TMEM130, TMEM139, TMEM140, TMEM168, TMEM176A, TMEM176B, TMEM184A, TMEM196, TMEM209, TMEM213, TMEM229A, TMEM243, TMEM248, TMEM270, TMEM60, TMUB1, TNPO3, TNRC18, TNS3, TOMM7, TPK1, TPST1, TRA2A, TRAPPC14, TRIL, TRIM24, TRIM4, TRIM50, TRIM56, TRIM73, TRIM74, TRIP6, TRPV5, TRPV6, TRRAP, TSC22D4, TSGA13, TSPAN12, TSPAN13, TSPAN33, TTYH3, TWIST1, TYW1, TYW1B, UBE2D4, UBE2H, UBE3C, UBN2, UFSP1, UNCX, UPK3B, UPK3BL1, UPP1, URGCP, URGCP-MRPS24, USP42, VGF, VIPR2, VKORC1L1, VOPP1, VPS37D, VPS41, VPS50, VSTM2A, VWC2, VWDE, WASL, WDR86, WDR91, WEE2, WIPF3, WIPI2, WNT16, WNT2, XRCC2, YAE1, YKT6, YWHAG, ZAN, ZBED8L, ZC3HAV1, ZC3HAV1L, ZC3HC1, ZCWPW1, ZDHHC4, ZFAND2A, ZKSCAN1, ZKSCAN5, ZMIZ2, ZNF107, ZNF117, ZNF12, ZNF138, ZNF212, ZNF273, ZNF277, ZNF282, ZNF3, ZNF394, ZNF398, ZNF425, ZNF467, ZNF479, ZNF655, ZNF679, ZNF680, ZNF713, ZNF716, ZNF727, ZNF735, ZNF736, ZNF746, ZNF775, ZNF777, ZNF783, ZNF786, ZNF789, ZNF800, ZNF804B, ZNF853, ZNF862, ZNF92, ZNHIT1, ZNRF2, ZP3, ZPBP, ZSCAN21, ZSCAN25, ZYX

Column: 41467_2020_19949_MOESM12_ESM.xlsx-Supplementary_Data_9-Unnamed_55
Caption: ≥ 1, or = 2, respectively. Significantly recurrent focal CNV regions (Supplementary Data 8, **9**)  Supplementary Data 9
Genes (981): A2M, A2ML1, AAAS, AACS, ABCB9, ABCC9, ABCD2, ABTB3, ACACB, ACAD10, ACADS, ACKR5, ACRBP, ACSM4, ACSS3, ACTR6, ACVR1B, ACVRL1, ADAMTS20, ADCY6, ADGRD1, ADIPOR2, AEBP2, AGAP2, AICDA, AKAP3, ALDH1L2, ALDH2, ALG10, ALG10B, ALKBH2, ALX1, AMDHD1, AMHR2, AMIGO2, AMN1, ANAPC5, ANAPC7, ANKLE2, ANKRD13A, ANKRD33, ANKRD52, ANKS1B, ANO2, ANO4, ANO6, ANP32D, APAF1, APOBEC1, APOF, APOLD1, APPL2, AQP2, AQP5, AQP6, ARF3, ARHGAP9, ARHGDIB, ARHGEF25, ARID2, ARL1, ARL6IP4, ARPC3, ART4, ASB8, ASCL1, ASCL4, ASIC1, ATF1, ATF7, ATF7IP, ATG101, ATN1, ATP23, ATP2A2, ATP2B1, ATP5F1B, ATP5MC2, ATP6V0A2, ATXN2, ATXN7L3B, AVIL, AVPR1A, B3GNT4, B4GALNT1, B4GALNT3, BAZ2A, BBS10, BCAT1, BCDIN3D, BCL2L14, BCL7A, BEST3, BHLHE41, BICD1, BICDL1, BIN2, BLOC1S1, BLTP3B, BMAL2, BORCS5, BRAP, BRI3BP, BTG1, C12orf42, C12orf43, C12orf56, C12orf57, C12orf60, C12orf71, C12orf75, C12orf76, C1QL4, C1R, C1RL, C1S, C2CD5, C3AR1, CABP1, CACNA1C, CACNA2D4, CACNB3, CALCOCO1, CAMKK2, CAND1, CAPRIN2, CAPS2, CAPZA3, CBX5, CCDC184, CCDC38, CCDC59, CCDC60, CCDC62, CCDC63, CCDC77, CCDC91, CCDC92, CCER1, CCND2, CCNT1, CCT2, CD163, CD163L1, CD27, CD4, CD63, CD69, CD9, CDCA3, CDK17, CDK2, CDK2AP1, CDK4, CDKN1B, CELA1, CEP290, CEP83, CERS5, CFAP251, CFAP73, CHD4, CHFR, CHPT1, CHST11, CIT, CKAP4, CLEC12A, CLEC12B, CLEC1A, CLEC1B, CLEC2A, CLEC2B, CLEC2D, CLEC4A, CLEC4C, CLEC4D, CLEC4E, CLEC6A, CLEC7A, CLEC9A, CLIP1, CLSTN3, CMAS, CMKLR1, CNOT2, CNPY2, CNTN1, COL2A1, COPS7A, COPZ1, COQ10A, COQ5, CORO1C, COX14, COX6A1, COXFA4L2, CPM, CPNE8, CPSF6, CRACR2A, CRADD, CREBL2, CRY1, CS, CSAD, CSRNP2, CSRP2, CTDSP2, CUX2, CYP27B1, DAO, DAZAP2, DBX2, DCD, DCN, DCP1B, DCTN2, DDIT3, DDN, DDX11, DDX23, DDX47, DDX51, DDX54, DDX55, DENND5B, DENR, DEPDC4, DERA, DGKA, DHH, DHX37, DIABLO, DIP2B, DNAH10, DNAI7, DNAJC14, DNAJC22, DNM1L, DPPA3, DPY19L2, DRAM1, DRC10, DRC2, DTX1, DTX3, DUSP16, DUSP6, DYNLL1, DYRK2, DYRK4, E2F7, EEA1, EEF1AKMT3, EID3, EIF2B1, EIF4B, ELK3, EMG1, EMP1, ENDOU, ENO2, EP400, EPS8, EPYC, ERBB3, ERC1, ERGIC2, ERP27, ERP29, ESPL1, ESYT1, ETFBKMT, ETFRF1, ETNK1, ETV6, FAABTP, FAIM2, FAM186A, FAM186B, FAM216A, FAM222A, FAM234B, FAM90A1, FAR2, FBRSL1, FBXL14, FBXO21, FBXW8, FERRY3, FGD4, FGD6, FGF23, FGF6, FGFR1OP2, FICD, FIGNL2, FKBP11, FKBP4, FMNL3, FOXJ2, FOXM1, FOXN4, FRS2, FZD10, GABARAPL1, GALNT4, GALNT6, GALNT8, GALNT9, GAPDH, GARIN6, GAS2L3, GATC, GCN1, GDF11, GDF3, GIT2, GLI1, GLIPR1, GLIPR1L1, GLIPR1L2, GLS2, GLT1D1, GLT8D2, GLTP, GNB3, GNPTAB, GNS, GOLGA3, GOLT1B, GPD1, GPN3, GPR162, GPR19, GPR84, GPRC5A, GPRC5D, GRIN2B, GRIP1, GSG1, GTF2H3, GTSF1, GUCY2C, GXYLT1, GYS2, H1-7, H2AJ, H3-5, H4C16, HAL, HCAR1, HCAR2, HCAR3, HCFC2, HDAC7, HEBP1, HECTD4, HELB, HIGD1C, HIP1R, HMGA2, HNF1A, HNRNPA1, HOXC10, HOXC11, HOXC12, HOXC13, HOXC4, HOXC5, HOXC6, HOXC8, HOXC9, HPD, HRK, HSD17B6, HSP90B1, HSPB8, HVCN1, IAPP, IFFO1, IFNG, IFT81, IGF1, IGFBP6, IKBIP, IKZF4, IL22, IL23A, IL26, IL31, ING4, INHBC, INHBE, INTS13, IPO8, IQSEC3, IRAG2, IRAK3, IRAK4, ISCU, ITFG2, ITGA5, ITGA7, ITGB7, ITPR2, KANSL2, KCNA1, KCNA5, KCNA6, KCNC2, KCNH3, KCNJ8, KCNMB4, KCTD10, KDM2B, KDM5A, KERA, KICS2, KIF21A, KIF5A, KITLG, KLHL42, KLRB1, KLRC1, KLRC2, KLRC3, KLRC4, KLRC4-KLRK1, KLRD1, KLRF1, KLRF2, KLRG1, KLRK1, KMT5A, KNTC1, KRAS, KRR1, KRT1, KRT18, KRT2, KRT3, KRT4, KRT5, KRT6A, KRT6B, KRT6C, KRT7, KRT71, KRT72, KRT73, KRT74, KRT75, KRT76, KRT77, KRT78, KRT79, KRT8, KRT80, KRT81, KRT82, KRT83, KRT84, KRT85, KRT86, KSR2, LACRT, LAG3, LALBA, LARP4, LDHB, LEMD3, LETMD1, LGR5, LHX5, LIMA1, LIN7A, LLPH, LMBR1L, LMNTD1, LMO3, LPAR5, LPCAT3, LRIG3, LRP1, LRP6, LRRC10, LRRC23, LRRC43, LRRIQ1, LRRK2, LRTM2, LTA4H, LTBR, LUM, LYLDT1, LYZ, M6PR, MAGOHB, MANSC1, MANSC4, MAP1LC3B2, MAP3K12, MAPKAPK5, MBD6, MCRS1, MDM2, MED13L, MED21, METAP2, METTL1, METTL25, MFAP5, MGAT4C, MGP, MGST1, MIP, MLEC, MLF2, MLXIP, MMAB, MMP17, MMP19, MON2, MORN3, MPHOSPH9, MRPL42, MRPL51, MRPS35, MSI1, MSRB3, MTERF2, MTRFR, MUCL1, MVK, MYBPC1, MYF5, MYF6, MYG1, MYL2, MYL6, MYL6B, MYO1A, MYO1H, NAA25, NAB2, NABP2, NACA, NANOG, NANOGNB, NAP1L1, NAV3, NCAPD2, NCKAP1L, NCKAP5L, NCOR2, NDUFA12, NDUFA9, NECAP1, NEDD1, NELL2, NEMP1, NEUROD4, NFE2, NFYB, NINJ2, NOC4L, NOP2, NOPCHAP1, NOS1, NPFF, NR1H4, NR2C1, NR4A1, NRIP2, NT5DC3, NTF3, NTN4, NTS, NUAK1, NUDT4, NUDT4B, NUP107, NUP37, NXPH4, OAS1, OAS2, OAS3, OASL, OGFOD2, OLR1, OR10A7, OR10AD1, OR10P1, OR6C1, OR6C2, OR6C3, OR6C4, OR6C6, OR6C65, OR6C68, OR6C70, OR6C74, OR6C75, OR6C76, OR8S1, OR9K2, ORAI1, ORMDL2, OS9, OSBPL8, OTOGL, OVCH1, P2RX2, P2RX4, P2RX7, P3H3, PA2G4, PAH, PAN2, PARP11, PARPBP, PAWR, PCBP2, PCED1B, PDE1B, PDE3A, PDE6H, PDZRN4, PEBP1, PEX5, PFDN5, PFKM, PGAM5, PHB2, PHC1, PHETA1, PHLDA1, PIANP, PIK3C2G, PIP4K2C, PITPNM2, PIWIL1, PKP2, PLA2G1B, PLBD1, PLBD2, PLCZ1, PLEKHA5, PLEKHG6, PLEKHG7, PLXNC1, PMCH, PMEL, POC1B, POC1B-GALNT4, POLE, POLR3B, POP5, POU6F1, PPFIA2, PPFIBP1, PPHLN1, PPM1H, PPP1CC, PPP1R12A, PPP1R1A, PPTC7, PRB1, PRB2, PRB3, PRB4, PRDM4, PRH1, PRH2, PRICKLE1, PRIM1, PRKAB1, PRKAG1, PRMT8, PRPF40B, PRPH, PRR13, PRR4, PSMD9, PTGES3, PTHLH, PTMS, PTPN11, PTPN6, PTPRB, PTPRO, PTPRQ, PTPRR, PUS1, PUS7L, PWP1, PXMP2, PXN, PYM1, PYROXD1, PZP, R3HDM2, RAB21, RAB35, RAB3IP, RAB5B, RACGAP1, RAD51AP1, RAD52, RAD9B, RAN, RAP1B, RAPGEF3, RARG, RASAL1, RASSF3, RASSF8, RASSF9, RBM19, RBMS2, RBP5, RDH16, RDH5, RECQL, REDIC1, REP15, RERG, RERGL, RESF1, RFC5, RFLNA, RFX4, RHEBL1, RHNO1, RHOF, RIC8B, RILPL1, RILPL2, RIMBP2, RIMKLB, RITA1, RLIG1, RND1, RNF10, RNF34, RNF41, RNFT2, RPAP3, RPH3A, RPL41, RPL6, RPLP0, RPS26, RSRC2, RXYLT1, SARNP, SART3, SAXO6, SBNO1, SCAF11, SCARB1, SCN8A, SCNN1A, SCYL2, SDR9C7, SDS, SDSL, SELPLG, SENP1, SETD1B, SFSWAP, SH2B3, SHMT2, SINHCAF, SIRT4, SLC11A2, SLC15A4, SLC15A5, SLC16A7, SLC17A8, SLC25A3, SLC2A13, SLC2A14, SLC2A3, SLC35E3, SLC38A1, SLC38A2, SLC38A4, SLC39A5, SLC41A2, SLC48A1, SLC4A8, SLC5A8, SLC61A1, SLC6A12, SLC6A13, SLC6A15, SLC8B1, SLCO1A2, SLCO1B1, SLCO1B3, SLCO1C1, SMAGP, SMARCC2, SMARCD1, SMCO2, SMCO3, SMUG1, SNRNP35, SNRPF, SOAT2, SOCS2, SOX5, SP1, SP7, SPATS2, SPIC, SPPL3, SPRING1, SPRYD3, SPRYD4, SPSB2, SPX, SRGAP1, SRRM4, SRSF9, SSH1, SSPN, ST8SIA1, STAB2, STAC3, STAT2, STAT6, STK38L, STRAP, STX2, STYK1, SUDS3, SUOX, SVOP, SYCP3, SYT1, SYT10, TAC3, TAFA2, TAMALIN, TAOK3, TAPBPL, TARBP2, TAS2R10, TAS2R13, TAS2R14, TAS2R19, TAS2R20, TAS2R30, TAS2R31, TAS2R42, TAS2R43, TAS2R46, TAS2R50, TAS2R7, TAS2R8, TAS2R9, TBC1D15, TBC1D30, TBK1, TBX3, TBX5, TCHP, TCP11L2, TCTN1, TCTN2, TDG, TEAD4, TESC, TESPA1, TFCP2, THAP2, TIGAR, TIMELESS, TM7SF3, TMBIM4, TMBIM6, TMCC3, TMED2, TMEM106C, TMEM116, TMEM117, TMEM119, TMEM120B, TMEM132B, TMEM132C, TMEM132D, TMEM233, TMEM263, TMEM52B, TMPO, TMPRSS12, TMT1A, TMT1B, TMTC1, TMTC2, TMTC3, TNFRSF1A, TNS2, TPCN1, TPH2, TPI1, TRAFD1, TRHDE, TRIAP1, TROAP, TRPV4, TSFM, TSPAN11, TSPAN19, TSPAN31, TSPAN8, TSPAN9, TUBA1A, TUBA1B, TUBA1C, TULP3, TWF1, TXNRD1, UBC, UBE2N, UBE3B, ULK1, UNC119B, UNG, UQCC6, USP15, USP30, USP44, USP5, UTP20, VAMP1, VDR, VEZT, VPS29, VPS33A, VPS37B, VSIG10, VWF, WASHC3, WASHC4, WBP11, WIF1, WNK1, WNT1, WNT10B, WNT5B, WSB2, WSCD2, XPOT, YAF2, YARS2, YBX3, YEATS4, ZBTB39, ZC3H10, ZC3H11D, ZCCHC8, ZCRB1, ZDHHC17, ZFC3H1, ZNF10, ZNF140, ZNF26, ZNF268, ZNF384, ZNF385A, ZNF605, ZNF641, ZNF664, ZNF705A, ZNF740, ZNF84
